Paper: PMC9604339
Source: Rummagene, which extracts columns of genes from supplementary tables. Genes are given as human symbols even where the study used another organism, and not in the table's order.

Column: ijms-23-12511.nxml--Unnamed_0
Caption: ROS1, and RET fusions must be evaluated with caution due to small case numbers (**Table 4**)  Proportion of PD-L1-expressing tumor cells in early-stage vs. advanced-stage NSCLC regarding co-occurring actionable mutations and gene rearrangementsEGFRKRAS G12CBRAF V600EERBB2ALKROS1RETMETExon14skip
Genes (5): ALK, EGFR, ERBB2, RET, ROS1
